Paper: PMC12475473 (part 1 of 2)
Gene lists read by software from the paper's tables and supplementary files (Rummagene). Names were converted to human gene symbols, whatever the organism studied; row order is not kept.

Column: 41467_2025_63429_MOESM5_ESM.xlsx-Astrocyte_IPA_Pathway_Analysis-Unnamed_2
Genes (353): PTCH2, AKIRIN2, UTRN, AIRE, HOXC6, TARDBP, SLC6A3, MYRF, METTL14, SIN3A, MAT1A, ESR2, LEF1, FGFR2, GRIN1, ADORA2A, ITK, TRPV5, ASIP, EP300, NQO2, NQO1, HCRT, HDAC5, CLSTN1, GNG13, MECP2, NRCAM, HIPK2, ARHGAP31, KCNK2, MME, BAIAP2, PTF1A, RANBP9, DTNBP1, TUBB1, GABBR2, DVL2, SLC30A3, NFE2L2, CTF1, EIF4EBP2, NGFR, PAX3, PIK3R1, MYOC, ST8SIA4, TCF7L2, AFP, GATA1, PIEZO1, FOS, CHAT, HES1, PSENEN, STK11, DUSP5, ADAM10, CAMK2G, SKI, APC, ID2, IL6, NR1D1, ZFP36L2, C1QA, PDCL, IFNG, ADCY1, DRD2, PSEN2, HTR1A, SNCA, FEV, BACE1, VDR, ABCC1, ROCK1, SOD2, ATG12, PFKFB3, KIF21A, GLI3, QKI, DLL3, AP3M2, CSNK2A1, HTR2A, PLP1, OGT, ACVR1C, CYP1A1, RELN, IKBKB, PGF, NOTCH1, PDX1, BDNF, ANO1, FYN, DCLK1, NPY5R, TLX1, ROR1, ATOH7, FSHB, RASSF1, MET, RXRB, MPZ, SEMA7A, NTRK2, CADPS, MBTD1, HSPBP1, GLDN, HHEX, GAS2L3, JAM2, ZNF503, ANXA2, MYCN, ZFP36, TFAP2C, ELK3, MAPK1, EN2, ZC3H12C, APEX1, PROP1, DIO2, FOXA2, NFASC, DCC, JAK2, SMARCB1, ZEB2, LAMC1, EN1, PRKCG, IDE, PLD2, AQP1, CGA, CTCF, F2RL3, MXD4, CREBBP, TCF7L1, LGI1, FGFR1, CX3CL1, HSPA5, RS1, DLGAP3, UTP3, SOX4, G6PC3, ADRA1B, DNAJC5, TP53, DMD, KAT2A, EMD, PRMT1, LDB1, ZFHX3, CEBPB, PTN, NFKB1, SOX2, POU1F1, TEK, CDKN1B, KDELR2, CADM1, ID3, TSC2, IFIH1, RGS9BP, GCK, VGF, RIC8B, GNAQ, NHERF1, STEAP3, DDX25, KIDINS220, EGR1, BLOC1S5, MAFB, TH, SLITRK5, TNIK, HOXA10, TTYH1, ACSBG1, HTT, NR4A1, DGCR8, CD38, REST, SRR, DCX, SMAD7, EFNA2, ELAVL3, PRNP, ASCL1, TWSG1, OLIG2, MACROH2A1, EIF2AK4, NEUROD4, IL5, NDP, SOX18, KDM5A, STMN1, CD44, GADD45G, MAPT, RIN1, GFI1, CDK5, PPP1R1B, ATOH1, NR3C1, DNMT3B, LEPR, GNG7, SMARCA5, IHH, IGF1, MNT, B4GALNT1, BSG, GRIA2, CSF3R, CTH, CDK2, APOE, GNB5, RUNX1, ESR1, TREM2, RXRA, SETDB1, STAT6, THBS4, PPP4R3A, TRPM7, ESYT3, TP73, ADCYAP1, PSEN1, USP20, SCLY, PFN1, DNM1L, BAMBI, CTNNBIP1, YY1, TOX, PRKAA2, IL18, YAP1, DIABLO, POU4F2, STAT1, LEP, ASXL1, DMP1, DNMT3A, XPC, MKNK1, PPP4R3B, CFB, AR, BCKDK, GJB6, MTBP, PRKG2, SLC16A2, NCOR2, GPR17, TBXA2R, PPP3R1, PTGES, CPE, EED, ZNF613, NCOA1, NR2F1, NFAT5, KITLG, GAL3ST1, SV2C, RBPJ, CASR, PAX1, CAMK2D, TAFAZZIN, TLX3, DICER1, CTNNB1, SMARCA2, MAX, CX3CR1, NEURL1, AMBRA1, LTBP4, PDGFRB, LRRK2, PPARG, LHX5, ERCC6, ARSA, FASLG, PRKAA1, MTOR, ASIC1, EIF4E, LIPE, NPBWR1, BCL11B, GRIA1, ATP7A, NFKB2, ADM, RBCK1, BSCL2, APPL1, GFRA2, DLX5, HDAC1, GC, RIPK2, P2RY2, FOXA1, IRS2, MXD3, JAK1, KRAS, LHX1, CHMP4B, RET, ENPP7, NPC1, FMR1, SH3TC2, TERF2IP

Column: 41467_2025_63429_MOESM7_ESM.xlsx-Human_Comparison_Full_Gene_list-A1_genes_from_this_paper
Genes (1105): ST8SIA3, MAF, FA2H, SST, DNAH2, GBP5, NHERF2, GJA1, NID1, SYT4, IGFBP2, SLC7A5, FOSB, EFCAB10, CCL5, MECOM, EZH2, KLK6, FOLR1, NUSAP1, EHD2, NMRAL1, RAB7B, TMEFF2, ERICH2, CHGA, SBF1, CRISPLD2, H4C8, ISG15, GUCY1A1, MYCBPAP, CREB5, RGS9, CFAP126, ZWINT, CCDC180, SGPP2, SOX4, NEBL, C1QB, CNTNAP2, PARM1, COX4I2, KCNA1, FAM110D, CCDC74A, COL3A1, TPM4, IGSF9B, IGFBP4, CD109, SEMA4D, ARL4C, KIF9, LCN2, H2AZ1, NSG2, SMC2, NELL1, ENG, HSPB1, TNFSF10, KLF4, PTPRC, RAP2A, PPP1R12B, SLC6A19, LRRC51, CYP1B1, NPB, ACTA2, NFASC, LAMB2, CLEC1B, PTGS2, SPDL1, DLGAP5, BMP4, DISP2, PCDH17, MARVELD1, APLP1, DNAJA4, RRAS, RGS17, THBD, SCN3A, FGR, ELOF1, SLC10A4, HMMR, THRSP, CMTM8, UHRF1, TRANK1, SLFN5, KPNA2, TUBB2B, ODC1, CFAP52, LCP1, TPPP, KIF20A, CCL4, DEGS2, FOLR2, PI15, GAP43, MGP, PSRC1, FLI1, MAP3K20, PROKR2, SLC16A4, NAPSA, PDGFRA, APBB1IP, RAN, CFAP44, BEX1, TUBB3, BTG2, ACKR3, CCR1, MMRN2, SLC7A11, SLCO1C1, UBE2C, SPP1, PTPRB, IFITM3, ATP1B1, CALB1, CEP126, CCNF, PIH1D2, CAPSL, DBNDD2, NCAPG, VWF, THY1, HAPLN2, UNC80, DAB2IP, ALPL, CCDC33, HSPH1, NTS, TEKT4, CSF1R, ELMOD1, GSN, TTC29, BGN, PEX5L, RLBP1, LHFPL5, LSP1, SPAG17, EGFLAM, FDPS, LGALS3, PDE3B, CENPE, NEXN, MDK, CST3, DNAH9, STMN2, CYP26B1, RGS22, GRIA3, HRCT1, BBOX1, TEK, ECRG4, LRRC23, RHOC, SCN1A, CDO1, PLN, OLIG2, WNT4, DMKN, CCND1, PAK1, RIMS2, PALLD, TESC, NRSN2, PPP1R1A, C1QC, SYNE2, CKAP2L, TTLL7, SRCIN1, AK9, CLEC6A, NET1, CETN2, NR1I4, SLC7A1, LTBP4, GIMAP4, VWA5B1, TSPAN2, IFIT1, AIF1, TMEM100, PDE10A, GRIN1, MEIS2, CFAP263, SLC39A8, LIMA1, CIT, ASCL1, SLC2A5, NOSTRIN, ENPP6, ERBB3, RYR2, GPX8, ARHGAP29, GHRH, MBP, DRC7, ARHGDIB, PRDX6, CRIP1, PPBP, CNN1, SCN8A, NDNF, NPY, HES1, CD200, CD14, DRC3, EPAS1, DNAH12, RAB3B, COL1A2, CXCR2, FABP7, COL18A1, TMEM106A, IFITM1, FANK1, CIDEA, SPAG8, PDYN, OPCML, ACHE, CAVIN1, LAPTM5, ACVR1C, DLC1, FBXO5, NR2F2, POU2F2, TPPP3, PTCRA, ZIC5, SNTN, CGNL1, HP, MAG, LRRIQ1, XYLT1, TNR, B2M, RAD51AP1, TSPO, TSPAN13, DNAAF4, CDCA7, CDC20, ESAM, RESP18, HSPA12B, FLRT2, KLF2, ITGAM, GFOD2, MNS1, TMEM130, CFAP91, MARCKS, P2RY14, MAK, PRC1, COLEC12, ENO2, NTRK3, ARPP21, LAIR1, CD44, FBLN2, INPP5D, AKAP12, BUB1B, CKAP2, H2AC4, DNAAF3, CDK6, CEMIP, PLSCR2, ZP3, SLC16A1, CELF4, S100B, SCNN1A, S100A8, FZD4, DQX1, TIMP3, S100A9, FXYD5, HDC, ERMN, PHLDA3, SGCZ, DYNLT4, IQUB, SMIM5, PAK5, HIC1, CENPH, LMO2, ITIH2, PROM1, TMEM119, WWTR1, TM4SF1, DLX1, ADGB, CHN2, CCL3, FXYD1, UBL3, CENPW, CAV2, CD84, GJC1, IER3, SP100, CRIM1, CFAP47, GPR37, CACNG4, GRIN2B, JOSD2, C4B, KCNMB1, EGFR, C1QL1, ADCY5, FLNA, CENPM, SEMA3C, GPR6, SELENOH, BRINP1, ZCCHC12, BUB1, ALCAM, DRC12, RASD1, EPS8L2, RFLNB, TAGLN, SMC4, UCHL1, DNALI1, ATP13A5, NEK5, NBL1, DUT, GABRG2, UNC93B1, ICAM2, CYTH4, KANK3, SEZ6L2, CCDC146, NTN4, TBX3, PLK2, CCDC34, TTC16, CFAP43, BPGM, NTNG1, CDC25C, ATP1A3, SELPLG, DRC1, MAP3K7CL, NEIL3, CD24, CCL7, DDIT4L, LMO1, CALD1, CD163, SHE, ROBO4, DAB2, NME7, SDC3, PDE5A, TRAF1, PAX6, ATP1A2, CAV1, LTBP1, CIMIP2B, SP9, NCKAP5, SPTBN1, EPHA5, NKX6-2, JUNB, GJB6, KCTD12, SPEF2, SLC40A1, FHAD1, MCEMP1, ADGRL4, TBXA2R, RRM2, H1-4, FBLN7, RBPMS, ZFP36, CERT1, PLTP, SLC38A1, GOT1L1, CD37, ACOT7, PF4, TYROBP, GAD2, SYTL2, PACS2, ISL1, CCL8, CCN2, GPR17, DNAH3, ST8SIA4, FILIP1L, SLC16A12, CLSPN, XDH, GPRIN3, CLIP3, HCN2, CRYM, ARMC3, CLXN, LMNB1, LSR, TROAP, SERPING1, LY6S, SLAIN1, KCNJ8, TENM2, LGMN, H1-5, ADGRE5, SHISAL1, COCH, PLPP3, NCALD, TMEM141, LITAF, LRRC32, CPOX, PTPRN, ECT2, SOD3, AQP4, PTPRR, LTC4S, TOX3, GFAP, PSAT1, GRIA1, ECM2, EBF1, DRC5, DBF4, GPER1, EDN1, SPC25, PCDH18, H1-2, ELAVL3, HES5, FN1, PHLDB2, CLDN11, FOXJ1, CFAP65, TMEM278, CROCC2, RASSF3, FAM180A, ETNPPL, TUBB4A, GNG2, F3, LMOD1, NOS1, EMCN, BCL11A, POU3F1, CSRP2, PTPRG, EDN3, CLEC2D, KNSTRN, DEPP1, CD53, PROX1, IL1B, ANKRD66, SLC38A5, EMB, CDK1, JPH2, PLK1, TAC1, TPM2, SYT10, ALOX12, CFAP57, FZD6, PPP1R14B, ECE1, PCP4L1, CEP290, SYNPO2, WDR49, CYYR1, DCDC2, SGMS1, WDR93, KIF22, LMO7, EPB41L3, WTIP, ARHGAP23, ANXA5, IER2, TGFBR3, CSPG4, MIS18BP1, PRRG4, DBI, MKI67, CBFA2T3, CPED1, SLC14A2, MOG, P2RY12, SEZ6, STAB1, FAM47E, CALY, DRC9, ATAD2, NPTX2, CCDC121, BSG, EEF1A2, SAMSN1, PYCARD, SLC22A6, RNASE4, CDHR3, S1PR3, ENKUR, GNAL, BRINP3, TAGLN2, GPR34, KNL1, BMP1, MYLIP, ADGRA2, SNAP25, DUSP1, KCNA4, CLSTN3, IGF1R, SYP, AOC3, CD248, AK7, SLC4A1, RSPH9, PCSK2, JPH4, LAG3, CST7, AFAP1L2, REC114, SLC17A8, PLPPR4, SEMA3D, H4C4, FOXC1, NES, RBPMS2, SLC30A1, EZR, VSIR, GLTP, GATA2, STMN3, CBLN2, FOXQ1, CRIP2, SRARP, TRPC5, IQGAP1, SLC2A1, LY6D, TENT5A, STMN1, CHL1, RBM24, CFH, STK33, DTHD1, EGFL8, PRR18, RIIAD1, RSPH1, ANGPTL2, CD36, DSC3, HEXB, ABI3, KIF11, ABLIM1, SS18L2, CENPA, HPGD, SCCPDH, DRD2, SPOCK2, IRF8, ENPEP, EMP1, MPEG1, FJX1, VGF, CCND2, STMN4, TGFB2, S100A10, BIRC5, SV2C, PTH1R, ABCC9, BPHL, JUN, SAMD9L, SLC7A14, DDAH1, CHGB, ATF5, IRAG1, MYT1L, CCN1, TEKT1, LRRC43, SOX9, CLEC10A, CATIP, NASP, CD33, EPPK1, AEBP1, CFAP46, LMNA, CYBB, PTPRD, STOML3, SLC6A13, CDH5, PAQR5, RNF152, PCP4, RASIP1, TPX2, GJA4, MAP1A, FCER1G, JPT1, COL12A1, RBMS3, ESYT1, GPR88, ERC2, DES, PDLIM3, RAI14, CCN3, FGD5, PLEC, PVALB, ALDH1A1, PADI2, USP53, CKS1B, IGF1, TMEM204, SLC19A1, GJB1, PTPN5, DLK1, GRB14, PRF1, PGLYRP1, PRELP, LRRC74B, LY6E, OCLN, MATN1, SOX11, HAP1, CPLX2, COXFA4L2, MYO1B, ADAMTS20, RGS5, KRT18, PODXL, TXNIP, CALML4, SCG2, MYH11, KCND2, MYOM1, CACNA1E, CCDC141, NUPR1, INSM1, CCNB1, SNCG, ITGA6, TMEM151A, USP31, TPM1, NOS3, GBP4, RGS4, FXYD7, LRGUK, SEMA7A, LGALS1, CTXN1, GPR183, KNDC1, RASL12, CAVIN2, GTSF1L, MRC1, CROCC, CDKL4, SERF1A, TGFBI, RACGAP1, APBB1, TMSB10, CCDC30, WFDC1, DLX2, ITGB7, NDRG4, MYL6, IGSF8, ITIH3, CCDC170, MEIG1, DNAH5, CDH8, CD79A, RNF144B, IL1R1, BCAM, GPNMB, CLEC3B, LY6H, VCAM1, MEGF11, HSPG2, RASSF10, SRGN, ADSS1, PLXNA2, CLU, ENO4, CDCA8, SPAG16, UBE2L6, HYDIN, IFITM2, RASGRP2, CALB2, ECM1, CACNB4, DNAH1, PDGFA, GBP2, KIT, BMX, CFAP53, NXPH1, TMEM107, FCGR2B, INPP4B, MATN4, MXD3, ITGAL, NRIP2, LRRC46, MYLK, C1QTNF4, ERG, A2M, SEMA5A, EGR1, SLC13A4, CCDC39, DNAI7, EVA1B, PLAT, LUM, AHNAK, DNAH11, HOPX, CFAP119, ASPA, NRSN1, CDH13, SOX10, SLC6A6, SHISA8, PTHLH, NINJ2, LYN, GRM5, EGFL7, SPOCK3, CX3CR1, PIGZ, ADAMTS1, GNG3, GPCPD1, GNAI1, HEG1, RARRES2, DRD1, LIMS2, ATP10A, GABRD, PTGIS, OLFML3, PPP1R36, DRC2, TBX1, ALAS2, ECEL1, PCLAF, SV2B, MGST1, DPYSL3, MLF1, JAG2, ASCC1, DYNLT5, H4C9, BMP6, MAOA, APOLD1, SCN2A, NEK2, HMGB3, VPREB3, DLL4, SLC39A10, BICC1, ISLR2, ONECUT2, GNG4, ATOSA, CTSS, DSG2, NEU4, TNFAIP6, POLK, INMT, ANXA1, KCNK3, TMEM158, IRX5, COL6A5, SLC6A11, FOXP1, GAS1, ANKS1B, DSCAM, IGFBPL1, MAFB, CFAP54, HMCN1, FBXO2, CAMK2N2, CLDN5, CCL19, ACKR5, CNR1, KIF26A, GMFG, PEG3, ITGAX, KCNJ4, CFAP184, SMCO4, CHRM2, RORB, HPGDS, FOXF2, TMEM163, RD3, ELAVL4, PECAM1, TENM1, PLLP, LRRC71, GAMT, ETS1, EFHD1, ISLR, IL34, ASPN, ITIH5, TGFBR1, SLC32A1, MCAM, MAP1B, PLA1A, S100A11, C3, LBP, ARHGDIG, GMNN, FCGR1A, VXN, BACE2, MYB, EDNRB, ASPM, PERP, TACC3, GNB4, GRIN2A, TUBB, CCL24, FXYD6, SLC22A8, C3AR1, DCN, NUDT4, CKS2, CD68, SNCA, TMEM252, THBS3, TSC22D1, CYB5R3, SGO1, ADORA2A, ANLN, LY6K, HSPB2, MOBP, CCDC3, AHI1, CRYAB, PRSS23, EMP3, ITGB2, H2AC8, GAS2L3, SPA17, FABP5, ADAMTS4, GRIN3A, ADGRF5, DPY19L2, COL4A2, FEZ1, SLCO3A1, SLC38A11, CDC42EP2, ITGA4, TENT5C, TNNI1, NDC80, SOX18, DNAI3, PLD4, PFN2, GAS6, PLIN5, MYL12A, TTLL9, CABCOCO1, PTPN18, CP, CIMAP3, ZCCHC18, SCN4B, ATF3, ELOVL6, GPRC5C, MARCKSL1, KDR, SCN7A, CXCL12, TTK, STPG1, SYT1, ZMYND12, RAB3C, TSHZ2, BEX2, ATP2A3, CFAP61, H2AX, CFAP206, IGFBP7, CCNB2, APOD, SPC24, DYNLRB2, CFAP100, TMEM178A, LRRC7, BIRC2, LBH, SCN2B, TIAM1, MORN5, SNCB, FRMD8, CDKN1A, ADCY4, SERPINI1, RBP1, PLEK, APCDD1, CASQ2, KCNIP3, NKX2-1, ADGRG6, BST2, TIE1, CPN1, H2AZ2, PDZD2, HK2, SAXO4, CCDC78, AURKB, TUBA1B, KIF20B, OPALIN, PHLDB1, COL1A1, MUSTN1, ACTN1, SPATA33, RBP2, ARX, TUBA1C, PDGFRB, GJC2, CARTPT, PTGS1, CIMAP1B, CNTN1, NNAT, MAPK15

Column: 41467_2025_63429_MOESM7_ESM.xlsx-Human_Comparison_Full_Gene_list-Murine_Aging_Astrocyte_genes_from_this_paper; 41467_2025_63429_MOESM10_ESM.xlsx-FIG_4h-Murine_aging_this_paper
Genes (1105): OPRK1, PLEKHH1, DSCAM, PPP1R14B, USP31, PEX5L, NR1I4, P2RY14, CAMK2N2, KNSTRN, CD24, PTGIS, NTN4, PROM1, TMEM151A, ENPEP, PGM5, RAMP2, CDKL4, SLC6A13, WNT5A, BMP4, SPINT2, PBK, DRC12, CCDC146, GNG3, TMEM108, TMEM100, PGLYRP1, S1PR3, PLK2, CIMAP1B, BARX2, GFAP, COL18A1, PENK, SUSD5, S100B, OLFML3, CFAP100, HPGD, CYBB, AK7, MAK, NPY, SOX17, RGS17, PFN2, LITAF, THY1, TAGLN, MIA, RTN1, SEMA7A, OCLN, PLCB4, ADCY4, MEIS2, LMO2, STRA6, LY6D, SLC6A11, ODC1, TGFBR3, PSRC1, COX4I2, FGR, TUBB4A, RARRES2, EPAS1, PCDH18, CD74, CD200, COL1A2, CFAP46, ASPN, H2AZ1, TTC29, GAP43, VSIR, CDO1, STMN4, ALAS1, KIF22, ZBBX, ASPM, CCL4, PRSS56, PLSCR2, GPR17, TSHZ2, TRIM59, MYB, TAGLN2, HES1, ITGA6, FCGR2B, CASQ2, ABCC9, CYYR1, NET1, LAIR1, LGALS1, PAK3, NMRAL1, ERG, DCDC2, CENPK, ADORA2A, CYB5R3, QDPR, EEF1A2, HSPH1, CATIP, CSRP2, CNN2, SNCB, AQP4, RBMS3, SLC10A4, HSPB1, TPM2, ARPP21, CSF1R, RBM24, FDPS, C3AR1, SLC39A8, DQX1, ZFP36, FRMPD2, CRYAB, MAP3K20, PLAT, ZIC2, CALY, TSPAN13, CLEC2D, SYT11, LUZP1, TGFBI, NSG2, CHGB, CLSPN, KIF4A, SPAG17, A2M, PTH1R, CTSD, SOX10, NHERF2, ENO4, VCAM1, PLP1, SMC4, LRRC46, TBX2, DDR1, SERF1A, SCG2, CDH5, ATP2B2, EPB41L3, MYO1B, OPCML, CCDC170, XDH, CHRM2, DRD1, ALPL, RASL12, ANXA5, KIF20B, NRIP2, IGFBP7, H1-10, CNR1, GJA1, CCDC74A, ACVRL1, RIIAD1, TENT5A, H2AX, BACE2, CPLX2, SPA17, CDH8, SERPING1, LY6E, HEXB, PTPRR, SCN4B, CCL5, GNAL, FLNA, ZIC1, FJX1, SNTN, MNS1, ATOSA, RASGRP2, MYL9, SGO1, CENPE, SCN8A, ONECUT2, ALDH1A1, TPM1, SLCO3A1, LMNA, CPED1, HAP1, ABCC4, ATF5, CCN1, COL4A1, DISP2, CFAP69, CKS2, IGF1R, STPG1, RAP2A, AHI1, CLEC1B, MAP1B, TBXA2R, PDE3B, LRRC23, POLK, EBF1, PRDX6, CFAP43, CALB2, TUBB4B, PTPRG, DNAH6, OLFM2, FBXO2, ADGRA2, SNAP25, BEX2, NPY1R, MAG, LPCAT2, BIRC2, MXD3, H2AC8, THBS4, CD44, CDCA8, ISLR2, ARL4C, STMN2, IL33, CAV2, PALMD, IFIT3, IGFBP2, CCND1, BMP1, CCDC30, GFOD2, ITGB7, DUSP1, SYT4, COXFA4L2, CRIM1, CALML4, PTPRN, ADARB2, NUPR1, TENT5C, ADCY5, AOC3, LY86, SCRG1, FXYD6, ANKS1B, PDZD2, IFIT1, PIH1D2, GOLIM4, CHGA, LMO1, SYTL2, RAB3A, FMO2, CIP2A, SRCIN1, UBL3, IQUB, RSAD2, MDK, MLF1, ELAVL4, ESCO2, DESI1, NCKAP5, DRC1, TENM2, DNAI4, APOD, EDNRB, PDE10A, MPEG1, AIF1, SLC16A1, SRGN, MYH9, H1-4, TUBB2B, CPN1, GPR183, ARHGDIB, DBNDD2, PCDH17, PTPRB, FOXF2, LST1, SEMA5A, SBF1, CEP126, LPP, GPR37, RASSF9, LY6S, MT3, EPHA5, BTG2, CPOX, ABLIM1, CLDN10, CETN2, LHFPL6, STMN3, GNG11, S100A8, SMCO4, BRINP1, C1QA, ADAMTS4, KIF2C, TNR, OLIG1, SLC7A14, GSN, RAB7B, CLDN11, ALAS2, HSPA2, SLC16A2, DRC5, NAP1L5, UHRF1, CLU, CAVIN1, MOXD1, ENPP2, SEZ6L2, ADGRF5, ZMYND12, KCTD12, MEGF11, GNGT2, KCNA1, CNTN1, NDNF, TXNIP, BIRC5, KANK3, CFAP53, CCNB1, MARCKSL1, CLDN5, UTRN, NTS, COLEC12, DRC7, TMEM278, SLC38A5, GAS6, SLC38A11, B2M, GBP2, HPGDS, ATP1A2, VIM, SELENOH, NEXN, ELOF1, DNAH12, SEZ6, GYPA, EGFL8, DES, UBE2S, EDNRA, TPM4, CGNL1, PDLIM2, CSPG4, HAPLN2, CNTNAP2, PRR18, ADGRG6, SOX11, TPPP3, ART3, ADGRL4, THBD, ENG, NOSTRIN, PTPN18, SLC7A11, ADSS1, RFLNB, RGS5, TAC1, PPP1R12B, SCN1A, PLTP, UNC93B1, SP9, FABP7, TOP2A, UACA, TGM2, SOD3, RAB3C, SNCG, ALCAM, EMP3, TENM1, CHN2, ISL1, JOSD2, RIMS2, GPR34, PAK5, TFRC, CFAP44, PPP1R36, ECEL1, ANK3, FBLN7, PRSS23, SGCZ, DEGS2, OPALIN, GABRG2, AEBP1, EMCN, RAB3B, CCR5, AURKB, GPX8, RAN, GPR88, GSTP1, UBE2C, TTC21A, TUBA1A, NOS3, FOXQ1, HES5, MYOM1, CX3CR1, EHD2, PLK1, SCCPDH, SLC19A1, GNG4, H4C9, CNTN5, EFHD1, ETNPPL, EFNB3, PCLAF, RGS9, PPP1R14A, PADI2, KCNIP3, DPY19L2, TTLL9, SOX18, PTPRCAP, TIMP3, SPI1, CDK1, RHOC, CDH13, PPP1R1A, NEBL, LMNB1, SMC2, MYL12A, CEMIP, NES, IRF8, CCL24, LBH, RGS10, PYCARD, UBE2L6, TNNI1, EZR, TBX1, LCN2, GBP4, TMEM204, CD14, C1QTNF4, CCNB2, ANXA2, TMEM212, ERC2, EPS8L2, ERBB3, ASCL1, NOTCH3, CNP, MARCKS, SPTBN1, DMKN, CCNF, FXYD5, HHIP, FZD4, KIF23, RYR3, CACNA2D3, GJC2, SLCO1C1, CX3CL1, F5, PTPRD, REC114, LHFPL5, IGSF9B, TRANK1, PDE1A, LTBP1, SOX4, VTN, SNCA, TUBB3, SPHKAP, CACNA1E, TNFSF10, PTPN6, MAP6D1, GLTP, CLXN, MRC1, FBXL22, SELPLG, KLF2, LBP, SLC17A8, CSPG5, ADAMTS1, COCH, DAB2, ANO3, FA2H, PERP, MYCBPAP, MAPK15, TMEM130, RASIP1, TUBA1C, RELN, IGSF8, H4C4, LRRC51, POU3F2, BUB1B, RESP18, PALLD, BUB1, SLC12A5, NRP2, CTSS, ACHE, NFASC, HMGB2, MYT1L, SYT13, ATP1A3, LY6H, MAFB, TMEM125, DNAJA4, SPOCK2, PDGFRA, CTXN1, SCN2A, TGFBR1, NME7, AJAP1, SCN3A, BICC1, ENO2, CRIP2, CENPM, KIF20A, NXPH1, UNC80, AURKA, EDN1, C1QC, F13A1, PODXL, GPCPD1, CREB5, ENKUR, ZIC5, CCL8, TINAGL1, GRIN1, S100A4, CD248, DNAAF4, SHISA8, ID1, NELL2, ATP10A, ENPP6, MS4A1, KIF26A, FBLN2, ARHGDIG, PLXNA2, BEX1, DYNLT5, NCAPD2, PAX6, DBI, CACNG4, CFAP65, DLC1, NRXN3, FLRT2, BMPR2, LGMN, SEMA3G, TIE1, SS18L2, RACGAP1, HMGB3, ITGAM, WWTR1, BCL11A, PLA1A, KLK6, LMO7, PDE5A, DNAH1, ARHGAP29, PTGDS, ATF3, MAOA, WTIP, TEKT1, MARVELD1, GNG2, BPHL, SPATA24, PLIN3, CALD1, GNAI1, ASCC1, THBS3, KCNA4, HMMR, MOG, FRMD8, GBP7, DBF4, GBP5, PDGFRB, LTC4S, SYNM, SST, CALB1, PCDH15, RBPMS, INSM1, JUNB, CHCHD10, ELAVL3, TNFAIP6, GPR6, DEPP1, JPH2, GRIN3A, CD52, JCAD, PLPP3, ARHGAP23, SPC24, CLDN14, F3, GABRD, ZFP36L1, NCALD, NID1, ACTN1, DNAH2, TTC16, GNB4, RAD51AP1, EMB, ERMN, VXN, SOX9, MKI67, H4C8, SLC32A1, C1QB, GPER1, CFAP54, RASSF3, SDC3, FEZ1, MYRF, HP, CD53, C4B, PPFIBP1, PHLDA3, MAP1A, PAK1, HIC1, SYT1, CBLN2, COL1A1, S100A9, SEMA3D, IL34, ATP1B1, CTPS1, NCF1, ITGA1, ARMC3, GMFG, SLAIN1, FZD6, MGST1, FYN, TUBA1B, DSC3, CKAP2, LRRIQ1, TMEM106A, ABCG2, ACTA2, DLX2, SIRT2, KDR, SMIM5, SAMD9L, JPT1, APOLD1, RSPH4A, CST3, AGT, LTBP4, H1-1, CAST, NBL1, TREM2, GATM, BBOX1, DRC9, BGN, ISG20, FCGR1A, JAG2, SRARP, RND3, CCDC3, TMEM163, ST8SIA3, EZH2, LRFN5, CD68, TSPO, IL1R1, CFAP119, NASP, IER2, PIGZ, TMSB10, LCP1, TMEM158, GOT1L1, CERT1, CBFA2T3, P2RY13, KIF11, CDHR3, NPTX2, SCNN1A, HTR2C, GRB14, TSPAN2, ST8SIA6, ELAVL2, UCHL1, NCAPG, NINJ2, THRSP, KIF9, MYOF, CELF4, PIMREG, ID3, MBP, GJC1, LGALS3, ACE2, PPBP, ID4, EPPK1, JPH4, CENPF, ANLN, TNS1, TPPP, TESC, ADAMTS20, BMX, FOLR2, PLD4, GRIA1, MCAM, DRC3, CACNB4, ATAD2, ABI3, FOS, STAB1, ARL4A, ROBO4, RBPMS2, TUBB, TGFB2, CD34, ANO1, TMEFF2, APCDD1, NRSN1, TMEM119, FLI1, CYBA, BPGM, H2AC4, FTH1, LPL, RYR2, SEMA4D, SLC2A1, CLEC14A, FILIP1L, PVALB, VGF, TACC3, IGF2, RRM2, CIDEA, SYNPO2, PCSK2, EMP1, RLBP1, PTPN5, KNL1, GAMT, NUSAP1, FABP5, DCN, EDN3, PDGFB, GRIN2B, SYP, PLLP, CDC20, S100A10, FAM216B, SYT15, WDR93, LMOD1, ISG15, CENPH, EFCAB10, ASPA, NTNG1, RGS4, CFAP263, HIGD1B, DUT, EGFR, CD84, TMEM141, GUCY1A1, GUCY1B1, EVA1B, COL15A1, CENPW, SPEF2, ECM1, CEP290, SPOCK1, GMNN, STK33, HSPG2, ACOT7, HMGN2, NDRG4, TTLL7, DDAH1, RSPH9, PTGS1, CYP26B1, PCP4, BSG, SPOCK3, ID2, ITM2A, SLC39A10, PF4, NELL1, IGFBPL1, CFAP61, CFAP47, IER3, E2F1, KCND2, DNALI1, MAF, PTCRA, DRC2, CLIP3, IFITM2, RHOU, CAPSL, EGFL7, FYB1, DLX1, PCP4L1, PRC1, SH3GL3, AFAP1L1, FXYD1, DAB2IP, PDYN, CDHR4, PHLDB1, ALOX5AP, SYT10, HOPX, NTRK3, HS6ST2, FOXP2, CYTH4, CCNA2, MAL, FLT1, CST7, IGFBP5, INPP4B, LIMS2, MOBP, CCDC141, AHNAK, DRD2, MELK, CROCC, PLEC, FOXP1, GRIA3, ITIH5, TSC22D1, VCAN, GRM5, GAD2, MATN4, NRSN2, CFAP70, CLIC5, CD33, CAVIN2, CRYBB1, KNDC1, GAS1, S100A11, NUDT4, GATA2, LSP1, ZCCHC18, C1QL1, RRAS, ARX, NR4A1, DPYSL3, NDRG1, HYDIN, STMN1, NOS1, IGF1, BST2, COL3A1, OLIG2, GRIN2A, STMND1, TEK, PTPRZ1, SPDL1, SORBS2, AFAP1L2, MYLK, RNF152, GPRIN3, CCDC34, TNS2, CCND2, CXCL12, GJB6, MYL6, FOXJ1, PEG3, ISLR, CLSTN3, NEU4, ECT2, APLP1, SEMA3C, DLK1, CIT, POU2F2, ACVR1C, APBB1IP, CFAP126, NKX2-1, LHFPL3, CP, LRRC7, FZD2, KIT, ZWINT, POU3F1, TOX3, NEIL3, CRYM, CCN2, MEIG1, KCNJ4, RBMS1, PLPPR4, LUM, PARM1, RORB, CDK6, CENPA, CCDC78, PRELP, DCX, IGFBP4, RBP1, H1-5, CFH, SGMS1, LYN, SCN2B, ELMOD1, ITGB2, GAS2L3, MGP, RNASE4, FHAD1, CDC42EP2, TPX2, NNAT, CFAP52, LAPTM5, NR2F2, TIAM1, ADGRE1, H2AZ2, CMTM8, ATP2B1, CAV1, NFKBIA, ATP2B4, APBB1, PLS1, SHISAL1, EGR1, KCNJ8, CDCA3, CCDC39, CARTPT, CORO1A, CFAP45
